Paper: PMC9107140
Gene lists read by software from the paper's tables and supplementary files (Rummagene). Names were converted to human gene symbols, whatever the organism studied; row order is not kept.

Column: 12935_2022_2604_MOESM7_ESM.xlsx-IMVIGOR_392_fisher_supplementar-gene
Caption: differences in mutation frequencies between CXCR3-high and CXCR3-low patients, which were TP53 (61% vs 3**7**)  Additional file 7: Table S1. Results of gene mutation frequency analysis of the ICI cohort and the TCGA BLCA cohort
Genes (389): KDR GSK3B REL HRAS AKT1 CRKL KMT2A ERBB3 CUL3 AXIN1 TENT5C BTK BCL2 PIK3C3 MAP2K1 TYRO3 GALNT12 PLCG2 KMT2C LMO1 SLIT2 FANCD2 MAP2K2 TNF CDK6 CBL PTPN11 GNAQ FOXL2 MYC EPHB1 PALB2 SRC RARA IDH1 SDHD PMS2 CCNE1 ATRX BCL2L1 CHUK RPTOR FANCE DIS3 MAGI2 AXL PRKCI FLT1 FAT1 ACVR1B NOTCH3 INSR FANCG GID4 PTEN FGF4 MET KDM5C PAK5 NCOR1 CSF1R PDGFRA BAP1 NOTCH4 PIK3C2G TP53 ERBB2 PREX2 H3-3A MTOR GLI1 APCDD1 MKNK1 CD79A PTCH2 U2AF1 PRDM1 PRKAR1A MEF2B PDGFRB CTNNA1 CDK8 HSD3B1 JAK2 TGFBR2 CHEK1 DAXX CARD11 STAG2 STK11 SH2B3 CASP8 MYCL PIK3CB MPL MSH6 SMARCA4 EPHA6 BARD1 ABL2 IKZF1 NTRK2 MAP3K13 POLE CCN6 RAD51D EGFR RPA1 NOTCH2 APC FUBP1 FANCC ATM CCND3 AR BCL6 CUL4A KDM5A SPEN NUDT1 BRIP1 CDKN2B SNCAIP PDK1 BCL2A1 MED12 FANCF CTCF BCOR AURKA QKI CDKN1B XPO1 PPP2R1A GATA2 CUL4B MSH2 EPHB6 ABRAXAS1 ABL1 RET GATA6 RB1 AMER1 PRSS8 PTPRD TNFRSF14 GREM1 WT1 CCND1 BRAF ARID1A IRF4 SF3B1 CDKN1A RAD52 GEN1 PRKN VEGFA RANBP2 TOP1 ZBTB2 TIPARP KEL ZNF703 EPHA3 CDH2 LTK FGFR4 PBRM1 MYCN BLM EPHB4 TERT FGFR2 NTRK3 ERG NSD1 NF2 ARAF NBN TNFAIP3 MERTK CBFB DICER1 CDH1 PIK3CA ERBB4 RUNX1 CDKN2A FAS IGF1R TAF1 FLT3 JAK1 SDHC NRAS ARID2 SDHB PIK3R2 DOT1L MAP3K1 ALOX12B EP300 LRP6 CHEK2 JUN IGF2 MDM2 IKBKE GATA3 PARP3 GNA11 KAT6A RAD51C EPHA7 CDC73 PDCD1LG2 TSHR SDHA BCL2L2 SMAD4 ROS1 STAT4 CTNNB1 KIT MITF IGF1 TNKS ZNF217 CCND2 NUP93 INPP4B RICTOR PAK3 CDK4 TEK BRD4 GRIN2A FANCI PRSS1 FGF10 BRCA2 RUNX1T1 NFE2L2 TSC1 CYLD TET2 EPHA5 EZH2 KEAP1 HSP90AA1 FANCM AKT2 NTRK1 PHLPP2 MKNK2 SMAD3 ASXL1 SPOP PPARG PAX5 IRS2 MST1R FGFR3 ARFRP1 MRE11 BACH1 FAT3 ERRFI1 CDKN2C FGF7 CHD4 DDR1 LRP1B CDH20 CHD2 SOX10 PTCH1 KDM6A TOP2A NOTCH1 SMAD2 TSC2 SYK CDK12 POLD1 HOXB13 RAD51B PIK3CG ALK SOCS1 UGT1A7 PIK3R1 ATR FGF6 FLT4 SMARCB1 FGF3 CDH5 GATA4 RNF43 FGF23 SMO GNAS VHL AURKB CIC CRLF2 GNA13 BRCA1 IDH2 CD79B RAD50 CEBPA RAF1 PARP2 SETD2 FOXP1 FRS2 SMARCD1 MYD88 GRM3 TMPRSS2 PIK3C2B SOX9 NKX2-1 PRKDC NF1 IL7R RAD51 XRCC3 FGF14 RBM10 LYN EMSY PARP4 FANCA DDR2 HNF1A TP53BP1 CREBBP PARP1 TRRAP FGF19 KLHL6 LZTR1 IGF2R BMPR1A INHBA CRBN FH SOX2 FGFR1 FBXW7 GATA1 MLH1 ADGRA2 MCL1 CYP17A1 ERCC4 STAT3 RAC1 IRF2 BCORL1 MAP2K4 NFKBIA TBX3 KRAS FGF12 SPTA1 PNRC1 AKT3 RAD54L JAK3 ZNRF3 FLCN MUTYH CD274 DNMT3A MEN1 HGF ESR1 FANCL MDM4 GABRA6 ARID1B TNKS2 XRCC2

Column: 12935_2022_2604_MOESM7_ESM.xlsx-TCGA_407_fisher_supplementary-mutation_Frequancy_H
Genes (519): PRCC STAG1 RAD17 CLTCL1 KNSTRN ASXL1 ZNF429 CARS1 NUP98 PALB2 PPFIBP1 POLQ KDR CLTC ETV5 JAK1 EXT2 CD28 PMS2 TPM4 BRAF ZNF521 IRS4 FLNA FAT4 BRCA2 RABEP1 PTPRB CD274 NCOA1 JAK2 TBX3 DCC SUZ12 ERBB4 PCM1 CHEK2 A1CF MLH1 AKT3 MYO5A TP63 N4BP2 ATR STRN CCND1 ITGAV CRTC3 SDHA EWSR1 GPHN FBXO11 RAC1 CDK12 ERCC2 GATA2 EBF1 SS18 CTNNB1 BCL9L CLP1 MYB ABI1 MAFB NF2 CHD2 AKAP9 KRAS NCOR1 FGFR3 TGFBR2 SSX1 MUC16 CCNE1 FANCE TNFAIP3 CARD11 ECT2L SETD2 POU2AF1 FOXL2 ATF1 TFG GOLGA5 KIT FKBP9 IKBKB AMER1 CASP8 RFWD3 WRN ZMYM3 RUNX1 FGFR2 QKI ARHGAP26 H3-3B HSP90AA1 NUTM1 RHOH FUBP1 NRAS ARID1A MUC4 TCF12 PREX2 ERG FOXP1 ATM ACSL3 CBLB FLT3 NUP214 AR MUC1 SMAD3 POLD1 ABL1 EP300 TOP1 CAMTA1 LCK TRAF7 ERCC3 SYK HOXA11 CACNA1D KEAP1 HRAS EIF3E ZFHX3 EML4 ASXL2 FBLN2 ERBB3 RAF1 BCOR TET1 PTPN11 PSIP1 ZBTB16 SH3GL1 DICER1 PTPRK SH2B3 FES MYCN LIFR CDKN1A CIC RARA CIITA PRKACA ABL2 FCRL4 RGPD3 TRIM24 GMPS ETV4 COL3A1 AXIN1 CLIP1 SMARCE1 POLG PRKAR1A SND1 EPHA3 COL2A1 RALGDS DGCR8 PTPN13 SUFU CTCF ARHGEF12 BAP1 KLF6 RET PPARG TLX3 NFKBIE FHIT SRSF3 H4C9 CTNNA2 PTPRD CREB3L2 EED TSC1 DDX6 BTK ATRX PICALM KTN1 CRNKL1 LZTR1 TRRAP SRSF2 BIRC6 THRAP3 TLX1 SEPTIN9 TP53 CDH17 FNBP1 TFRC SF3B1 FLCN BCL10 CDH10 ZCCHC8 MALT1 COL1A1 NFIB DDB2 PHF6 RANBP2 AFF1 PTPRC FANCF BLM KIF5B IL6ST ELF4 SPOP PAX3 USP6 BMP5 FOXO1 CSF1R LRIG3 CEP89 WIF1 ESR1 ARHGAP5 IDH1 SBDS BCL11A PDGFB GLI1 GRIN2A BCORL1 RAD51B SOX2 AXIN2 FH DROSHA KMT2A EGFR NTHL1 USP8 MECOM BAZ1A RGS7 CDC73 AFF4 PTEN PRDM16 CREBBP NCOA4 SMAD2 WWTR1 PIK3CA TSHR RUNX1T1 GRM3 FAM47C SMAD4 KAT6B SMARCB1 FANCD2 HOXC13 ANK1 NTRK3 MACC1 ALK DNMT3A TRIM27 CRTC1 EZH2 ACVR1 TNFRSF17 BRIP1 ELF3 ZNF479 CDH11 LRP1B PCBP1 RECQL4 MLLT6 FLI1 HLA-A SLC45A3 RB1 ARID2 FBXW7 MLF1 CNBD1 TET2 DCTN1 FAT3 RBM10 GATA3 SFRP4 CDH1 GNAS TNC DNM2 IL21R EZR MSH6 ROS1 PBRM1 KDM6A MLLT10 LMO2 SETBP1 ARHGEF10L IL7R BCLAF1 EPAS1 ZMYM2 CCR4 CSMD3 HOXA13 SLC34A2 CDK6 STIL UBR5 NONO PER1 NCOR2 SMC1A BIRC3 CASP9 BRCA1 AFF3 NCOA2 APC SETDB1 LARP4B CBFA2T3 CUX1 PRKCB TMPRSS2 MITF MYH9 RHOA PRRX1 SDHD KCNJ5 SIX1 MED12 ERCC5 EXT1 CRLF2 EPHA7 TPR GPC5 FANCC SRGAP3 PATZ1 HIP1 RNF43 PMS1 NOTCH2 KDM5A ARNT CHD4 DDX3X KAT6A STAT5B PTCH1 NFATC2 SMARCA4 KMT2C LSM14A GAS7 MN1 RAP1GDS1 RAD21 HNRNPA2B1 TSC2 H3-3A PTPRT CXCR4 TRIM33 NIN RBM15 CBFB ZNF384 CDKN2A ZEB1 DCAF12L2 SPECC1 DAXX PRDM2 HSP90AB1 ARID1B CNTRL JAK3 PPP2R1A SRC KAT7 SDHB NACA FAT1 NTRK1 CDKN1B NUMA1 WNK2 LATS1 BRD4 CUL3 PDGFRB TBL1XR1 ZNRF3 FAM135B STAT6 ARHGEF10 FGFR1 ELK4 CDK4 PLCG1 LPP ERCC4 TEC ELN ROBO2 MSH2 HIF1A CCND3 CASP3 TAF15 BTG1 DEK PML NRG1 VAV1 HNF1A NSD1 FUS ZNF331 KMT2D PAX5 CNOT3 TCF3 REL SPEN IKZF1 CBL MLLT3 RNF213 CNTNAP2 MB21D2 AKT1 TFEB FOXA1 NFE2L2 MPL LMNA BCL9 MET NBN ITK APOBEC3B RPL10 MAP3K1 EIF4A2 SMO XPO1 ERC1 STAG2 CTNND2 ATP1A1 IRF4 PRDM1 DDX5 CTNND1 FLT4 CD209 MAP3K13 POLE LCP1 MAML2 SMARCD1 MTOR MAP2K4 WAS DDR2 LATS2 DDX10 CD79A ETV1 STAT3 GATA1 PIK3CB EPS15 PPM1D PDGFRA NBEA TRIP11 TFE3 FANCA NOTCH1 SET PDE4DIP KIAA1549 RSPO2 H3C2 POT1 BUB1B NF1 MYH11 SIRPA PWWP2A BARD1 KLF4 TFPT ERBB2
